Gene lists read by software from the paper's tables and supplementary files (Rummagene). Names were converted to human gene symbols, whatever the organism studied; row order is not kept.

Genes (12): CRTC1, LGALS3, DSTN, MYH9, MBNL1, ETV1, MARCKSL1, ARL6IP5, NAB1, IFITM3, HMGA2, CD81
Column: Table_3.DOCX-0-Unnamed_0; fgene-10-00500.nxml--Gene_name
Caption: as well as in patients with ERα negative tumors with or without systemic treatment (**Supplementary Table S3**)  Click here for additional data file

Genes (100): PDF, NOX5, REL, ASF1B, TOP2A, ANLN, KIF2C, NCAPH, CENPA, LYPD6, HMMR, TRIP13, RAD9A, TK1, CENPF, TANGO6, CDKN3, SPAG5, GPRASP3, EDN1, CRTC1, WDR62, CCNB1, KIF20A, MARK1, ZNF566, APOBEC3B, PBK, BMAL2, KIF4A, SGTB, FEZF1, BIRC5, HJURP, DHODH, KIF4B, OIP5, PASK, NCAPG, RAB11FIP2, NEK2, KIF18B, BUB1, CEP55, HMGN2, NUF2, LEPR, CHAC2, KIF15, SPDL1, MELK, ABHD15, POGLUT2, UBE2C, TTK, SHCBP1, PUS7, CDC20, NEIL3, RACGAP1, MKI67, SPC24, CCNB2, ORC6, TUBA1B, EIF2AK3, GCDH, PKN3, LRIG1, H2AZ1, PRC1, LIN9, ERI2, MAPRE3, DOK1, CENPN, E2F8, DLGAP5, PTTG1, LGALS3, CD274, ZWINT, HS3ST3B1, TFPI2, PHF7, FAM110B, SMC2, NUSAP1, MMP11, CENPW, RRM2, TPX2, PBX4, STMN1, RTKN2, FEN1, H4C3, GAS2L3, TIGD2, ABCB6
Column: Table_1.xlsx-Cluster_A_vs_B-Table_S1_Genes_significantly_regulated_between_cluster_A_and_cluster_B_adjusted_p-value_below_0_05
Caption: algorithm (Kharchenko et al., 2014). Gene lists for all pair-wise comparisons are shown in **Supplementary Table S1**  Click here for additional data file

Genes (172): SH3PXD2A, CRADD, GNAS, COL18A1, DUS4L, EREG, S100A6, GSTM3, IDUA, MGLL, EDN1, ZDHHC14, C1orf216, TALDO1, FDPS, LGALS3BP, HMGCS1, FN1, SLCO4A1, TOX, CLU, PHF7, NDRG1, PTPRF, CCN1, COL6A1, DNTTIP1, ZNF529, SGK1, PIGM, IGFBP4, FKBP9, DUSP1, SERPINF1, SRSF6, TRIM68, RBM45, DST, RND3, MLPH, FCHO1, PDP1, PYGB, CCN2, OSR1, S100A10, TRIB2, CALM2, CD59, FLVCR1, PHLDA2, TUSC1, SLC25A27, SH3BGRL3, DAGLB, PRSS23, NET1, PKM, RPS6, PLK2, EMP1, TGFBR2, LGALS3, TRIM66, TSC22D1, S100A4, CST3, PLEKHA2, SNAI1, SMARCAL1, MPP4, CD63, PXDN, MMP11, EIF1, ADAMTS6, DSTN, BEX2, SRGN, RPS3A, GALNT10, SNAPC1, ANXA11, DISP2, RAD54L2, CDCA7L, SUOX, S100A3, SERPINE1, PCOLCE, ROR1, FTH1, CDKN1C, RPL8, ANKRD12, PSAT1, EMP3, GADD45B, ACOX2, MT2A, RPS24, DKK1, ARPC4, POFUT4, MYL6, TGM2, GPRASP3, AXL, GPRC5A, KYNU, ZKSCAN2, TBC1D14, PRMT5, RPLP0, HSPA5, ATP6V0E1, PTPRJ, EIF5, LRRC34, TAPT1, CAMK1D, SLC20A1, WWTR1, MYC, FIBP, RPL31, BTBD19, HSP90AB1, MEA1, FBP1, ZNF512B, RIMS2, ZNF143, ANKRD1, AGR2, PHYHD1, LMNA, DNAJB6, NMRK1, ARRB1, AOX1, SORL1, SH3PXD2B, SYNJ2, CAPN2, NQO1, F13A1, TIMP1, RPL27, LPCAT1, CPS1, DLC1, PABPC1, DDIT3, MARCKSL1, ABCA1, CTNNAL1, CA12, S100A16, CD96, LIMA1, MORC4, GSN, NHERF2, SOD3, DUSP6, SRSF3, AHCY, SYTL2, ZBTB47, ITFG2, RPS19
Column: Table_1.xlsx-Cluster_B_vs_C-Table_S1_Genes_significantly_regulated_between_cluster_B_and_cluster_C_adjusted_p-value_below_0_05
Caption: algorithm (Kharchenko et al., 2014). Gene lists for all pair-wise comparisons are shown in **Supplementary Table S1**  Click here for additional data file

Genes (250): EMP1, HMGA1, HSPD1, IFITM3, NDRG1, COL6A1, CD81, RPA3, CST3, PSME1, PRSS23, TPP1, GUCY1B1, ACADVL, FEZF1, S100A6, MFSD2A, CIT, SYNJ2, SH3BGRL3, TROAP, TIMP1, GRN, VIM, CDC20, ETV1, TUBA1A, AOX1, MYH15, KIF20A, SGK1, RIMS2, SERPINF1, SYTL2, ARL6IP5, NAV2, MYPOP, PELI1, APOBEC3B, PARP8, EXOSC2, PHLDA2, TMEM131, TUBA1B, ANLN, DST, GLI2, KIF4A, THAP2, ADAMTS6, GAS2L3, NAB1, DSCC1, H2AZ1, DIAPH3, RRM2, HS3ST3B1, STMN1, SLC3A2, TPX2, CD63, LIMA1, B4GALNT3, CSE1L, FTH1, SH3BGRL2, ITGA3, ANKH, BUB1, ATP6V0E1, BTBD19, RAD9A, PECR, CROT, GRAMD1C, GSTA4, SPDL1, PYGB, SDHA, NUSAP1, SOCS6, TYMS, RPS24, CTSD, MAD2L1, ABCC3, CRTC1, HMGN2, IKZF5, LGALS3, SNX3, KIF18B, MICU3, DOK1, CD58, KIF15, RAB11FIP2, GALNT10, CENPF, COL18A1, NDST2, ORC6, RPS3, AUNIP, CILK1, SLC25A5, GMPS, IRF2BPL, RPLP0, DUSP6, MARCKSL1, TOX, TIMP2, NQO1, PUS7, CENPM, NET1, AXL, PKM, PBK, CTNNAL1, DHODH, TAGLN2, HMMR, CAPNS1, S100A4, CALM2, RAD54L2, SULT1C2, NCAPD2, ERI2, LMNA, NPM1, LGALS3BP, CABLES1, NEK2, NAF1, CEP55, CDK1, GADD45B, CSF1, MGLL, NT5E, GNAS, RPS19, BUB1B, TGFBI, ATP5F1B, CENPA, TANGO6, LAMA5, KIF22, PRCD, ASNS, LRP12, OSGIN1, MPP4, TRIM68, NUF2, AURKB, CD274, HSPA4, CAPN2, RPL27, RTKN2, LRIG1, TGFBR2, SORL1, BMAL2, DBF4B, RRM1, GALNT5, CLMB, MAGI1, WWTR1, PHC2, CENPN, TTK, CDKN3, XRCC6, TMEM60, SUPV3L1, FOXP1, PARD3B, CCN2, NHERF2, HSP90AB1, TK1, BIRC5, TRIP13, SLFN5, ARPC5, PTTG1, FN1, LPIN2, C11orf71, PCID2, S100A16, ROR1, CD96, DSTN, GART, EIF3M, FBP1, CHPF2, DDX17, ABR, MYH9, HPS5, ANKRD1, ZNF143, NPAS2, SNAPC1, SLCO4A1, LMNB1, ANP32B, NBPF3, SLC20A1, CD59, GCDH, AMIGO2, ACER3, PAICS, ANXA11, C3orf52, KIF2C, WWC2, SPRY2, HMGA2, SPDEF, GSN, DLGAP5, CDC42EP3, P4HTM, DKK1, HMGB2, KIF14, PLK1, SH3BGRL, TSC22D1, CCNB1, IGFBP4, PRC1, SPAG5, CCNB2, RDH10, ZNF165, E2F8, ZFAND5, SRP14
Column: Table_1.xlsx-Cluster_A_vs_C-Table_S1_Genes_significantly_regulated_between_cluster_A_and_cluster_C_adjusted_p-value_below_0_05
Caption: algorithm (Kharchenko et al., 2014). Gene lists for all pair-wise comparisons are shown in **Supplementary Table S1**  Click here for additional data file

Paper: PMC6541172
